Paper: PMC11541775
Source: Rummagene, which extracts columns of genes from supplementary tables. Genes are given as human symbols even where the study used another organism, and not in the table's order.

Column: mmc2.xlsx-Tab_S1-Table_S1_Tyr-ADPr_sites_identified_in_the_literature
Genes (131): ADNP, AHCTF1, ALYREF, ARHGAP11A, ATAD3A, ATAD5, ATF1, BAZ1A, BBX, BOD1L1, CBX4, CCDC59, CHERP, CHMP5, CIRBP, CRIPT, CTCF, DDX18, DDX31, DIDO1, DTX2, DTX3L, EBNA1BP2, EEF1A1, EIF1AX, ESCO2, FARSA, FGF10, FOXC2, FOXP1, FSAF1, FTSJ3, GNL2, GTF2E2, GTF2F1, GTF2F2, H2BC11, H2BC13, H2BC26, H3-3A, H3-4, H3C1, HDGF, HEXIM1, HIRIP3, HMGB1, HNRNPA1, HNRNPAB, HNRNPU, HNRNPUL1, HNRNPUL2, HPF1, KDM2B, KHDRBS1, KIAA1143, KNOP1, MACIR, MKI67, MTF2, NIFK, NOLC1, NOP16, NSA2, NSD2, NSL1, NUCLEOLIN, NUSAP1, NXF1, P4HB, PABPN1, PARP1, PARP14, PCLAF, PEX3, PGAM1, POLR1D, PPHLN1, PPP1CB, PPP1R10, RAD54B, RBM22, RFC1, RPL13, RPL14, RPL15, RPL18, RPL24, RPL26, RPL27A, RPL29, RPL32, RPL35, RPL36AL, RPL37, RPL7A, RPL8, RPS13, RPS3A, RPS5, RPS6, RPS8, RTF1, SAMD1, SAMD9, SF3B2, SMNDC1, SNRNP27, SPART, SRSF2, SRSF7, SYT14, TAF15, THRAP3, TMA16, TOP1, TOP2A, TOP2B, TSHZ2, U2SURP, USP48, UTP20, WDR55, WIZ, YY1, ZC3H3, ZC3H4, ZFP62, ZFP91, ZNF182, ZNF644, ZNF668
